Paper: PMC12182032
Gene lists read by software from the paper's tables and supplementary files (Rummagene). Names were converted to human gene symbols, whatever the organism studied; row order is not kept.

Column: bmjgast-12-1.nxml-Table_1-RP_number
Genes (6): IMPDH1 PDCD2 RHO RP1 RP2 RP9
